Source: Rummagene, which extracts columns of genes from supplementary tables. Genes are given as human symbols even where the study used another organism, and not in the table's order.

Genes (7): ATR CHEK1 GAPDH IL18 IL6 NLRP3 TP53
Column: KBIE_13_2078556.nxml--Name
Caption: PCR System (Applied Biosystems, USA). All primers used for gene assays are shown in **Table 1**  List of primer sequences used for real-time PCRP53γ-H2AXATRCHK1NF-κΒIL-6NLRP3ASCCaspase-1IL-18IL-1βGAPDH

Paper: PMC9342423
